Paper: PMC12322959
Source: Rummagene, which extracts columns of genes from supplementary tables. Genes are given as human symbols even where the study used another organism, and not in the table's order.

Column: pr5c00114_si_001.xlsx-Tabelle1-Gene_names
Genes (1311): BST1, NUP93, HSD17B10, GNA13, MMP2, RPS7, IQGAP2, NUDT3, MAP1B, ADAMTSL4, DERA, RPL13A, HSP90AA1, PCBD1, SERPINA10, HLA-F, HECTD3, NIBAN2, IMPA1, PDIA6, NIT2, GSN, ADD1, DEFA4, UFL1, MECP2, CEACAM5, NDUFA13, UQCRC1, RACK1, FBLN5, NPM3, HADHB, LRRC47, DARS1, EEF2, ATIC, SH3GLB1, CTNNB1, NME3, GSTM3, TSNAX, DPP7, ALDH4A1, RPRD1B, SYNCRIP, NDUFS8, MRPL15, DHRS11, RAP1B, SBSPON, KIF5B, MYH9, YWHAQ, SUCLG2, MRC1, CNPY2, SF3A3, CNOT12, NARS1, ATP5MF, PPP1R7, CTPS1, NIPSNAP1, TRAP1, RCN2, ARCN1, ARSA, EDF1, RPS27A, GMDS, HSPA9, THBS4, ACTR1A, CACNA2D1, HRG, CSRP1, GNAI3, AP2M1, SRP14, SEPHS1, PRELP, EPB41L3, PGM5, DPT, LYN, HNRNPC, INA, EIF5A, FH, PCBP1, DYNC1H1, TGM2, RPS10, ACTG1, ACAT2, COL14A1, PIP4K2A, GDI1, ITGB4, NID2, HS1BP3, ARHGDIA, CDSN, PSMC3, RAB7A, HYOU1, RBM39, RPL23A, LARS1, APOA4, PLIN3, CCT5, PALM, TGFB1I1, TAGLN, RPL14, EIF3E, PDHA1, STX7, RABL6, EFEMP1, RPS5, CD248, ARAP1, RNPEP, SLC25A13, CKAP4, USO1, RAB5B, PACSIN3, TPPP3, PDLIM3, CCT2, CCT3, CAT, CUTA, DSTN, S100A9, EML1, TOM1, ALDOC, PRPS2, VCAN, LPP, CAD, RFTN1, GFPT1, HMGCS2, TUBA1C, MFGE8, CD276, RAB6A, PRNP, ERAP2, PGRMC2, ADPRS, CPT1A, TUBA1A, SRI, ALAD, RRAS, MUC5B, FGA, ECPAS, H2BC3, LEMD2, FKBP1A, COPS4, EIF4A3, FLOT1, PAFAH1B2, RPL27A, MCAM, SRSF3, COTL1, GLG1, LCN1, C9, RUVBL1, PIGR, GTF2F1, PML, DPYSL2, BTD, SHMT2, DNPH1, C1QC, NIT1, APCS, IDH3A, PSMC2, SELENBP1, HNRNPH1, EHD4, EPN1, MYL6, ANK1, LAMA4, EEF1G, EMD, P3H3, KHSRP, XRN2, COL1A1, PBDC1, FLNB, YWHAZ, TIMP1, SNRPD3, MFAP4, VWF, ANKFY1, PRG3, RPL18, CS, HLA-C, FOXK1, NID1, IRGQ, CBR1, NAGK, HSD17B8, ANXA3, NADK2, CD5L, VAMP3, SAA4, ACP2, COPA, HBA1, AKAP12, RPS28, EEF1A1, COL4A2, VPS13C, ENTPD5, FBLN1, PDCD5, TTR, PGK1, RAB27A, ALYREF, XTBD1, S100A7, YKT6, ATP6V1B2, DDX39A, CAPNS1, NAA15, LLGL2, PTGFRN, PGD, PTX3, UNC13D, PTK7, ADD3, LIMS2, PARVA, PPP1CB, SEPTIN10, NONO, TUBB2A, KNG1, C3, TLN2, MFAP5, PGLYRP2, ALDH1B1, XRCC5, PGM2, CYC1, ABI1, MRPS23, AIMP2, SERPIND1, SCRN2, GGT5, FGB, HSPA4, AK1, RPS20, PPM1F, SNTB2, CALD1, TUBG1, VIM, PRPF40A, TIA1, BAX, CFL1, CD163L1, AZGP1, PALLD, FABP5, PDLIM4, ATP6V1A, PTBP1, SNRPE, GDI2, PFAS, ENO1, SYNPO2, RPL10A, PDIA3, SORBS2, DDX1, LRPPRC, CORO1A, SFXN3, PROCR, ENTPD1, AP2A2, SVIL, CAPG, GSTT1, H4C1, CAPN1, ARHGAP1, C4A, PRKAR1A, HINT1, MMP9, MAT2A, CCT6A, RPS21, PCCB, TP53RK, POGLUT3, CSPG4, MAN2B1, STAB1, RPL15, VAT1, SERPINA4, RPIA, USP5, TTLL12, STT3B, DCTN2, HTATSF1, ACTB, LAMA5, TLN1, SCAMP2, AKR7A2, PKN1, APEH, APRT, RPL30, RPN1, CTSG, RPL5, MATR3, ITGAM, SNX3, NUCB1, FAM120A, SPON1, PSMD5, FLNA, WIPF1, GPI, HDHD3, TBCA, COPB1, AHSG, ANK2, BCAM, EZR, PROS1, TBXAS1, CSDE1, AMPD2, UBR4, MYO1C, MYO1F, HNRNPF, MYH11, MSN, ALDH1A3, EIF4A1, MAP6, CASP1, PREP, MAOA, RPL10, BLMH, SRSF1, AHNAK, ETHE1, GYG1, CST3, RPN2, SORBS1, GANAB, MFAP2, S100A11, ACOT7, ARHGEF1, SEC61A1, CLEC3B, DYNC1I2, ALOX12B, EMILIN1, APOBR, TBC1D17, C8G, DNM2, SLC12A2, LAMTOR4, RPL24, GNAI2, MTA2, F2, HSPB1, MUC4, CSE1L, BCAS1, HSPG2, MACROH2A1, PDE12, HCLS1, SEC23B, PHB2, USP10, LSM3, SNX12, TRMT112, F13A1, SLC4A1, EIF4A2, ACTR2, CCT8, FERMT3, PABPC1, PNP, BOLA2, GLUL, NTPCR, HNRNPL, LUC7L2, AKR1A1, PYGL, THY1, SF3B3, UBA7, GNE, MYH14, PRKDC, RPL21, CAP1, NDUFS3, SRSF9, SPTLC1, ABHD14B, COL5A1, PRDX4, RPL36, AGR2, S100A6, CASP14, AHCYL1, BZW2, LUM, MUC2, TSLIG3A, HLA-DRB1, UQCRFS1, RPS18, SSRP1, ACO1, NPM1, VIL1, RPS2, MYO1G, PCYT1A, ESYT2, GNAO1, EIF2S3, SRM, SLC25A12, LAMTOR1, HNRNPA2B1, NCF4, RPS3, RCC2, KLKB1, DDX39B, S100P, GALK1, APOA2, F12, SNX4, PKP2, ACTA2, CP, PRDX3, EIF3G, MZB1, TUBB, APOH, OSGEP, MRPL19, STAT6, RPL4, MYO1A, RNASE4, SERPINH1, LMOD1, ARHGAP45, VPS26A, VWA1, IDH1, CAND1, MAPK3, SIGLEC1, NDUFB4, EIF3F, ELANE, STT3A, TNC, VCL, CD163, AKR1C1, RPL12, HNRNPA1, SRRM2, COPB2, COL15A1, PRMT1, ORM1, NFKB1, RPS6, CHGA, PEF1, KCMF1, CHD4, CNDP2, ALDOA, TARS1, HPRT1, AOC1, PUF60, COPS3, HNRNPUL2, MYOF, PSMA7, CAPN2, FUBP1, DDX17, TPSAB1, DMBT1, IPO9, MAP4, RCN3, SON, ERLIN1, HNRNPU, USP14, ILK, BMP2K, MTHFD1, RPS9, VDAC1, PSMB4, PSMC1, CTSB, GFUS, C2, DSG2, SMTN, PARK7, MRPL23, NEFL, PSMB9, ARF3, STOML2, PGLS, SNRPD1, CPSF6, DPP3, EFHD2, POSTN, POLDIP3, HSPB6, MAPK1, LAMC1, EIF3D, ANXA1, PRRC1, CSTB, EIF2B4, CYRIB, QNG1, PA2G4, ANXA11, YWHAG, PPIA, ACOT1, PDCD6, AHNAK2, GIMAP4, EIF3L, SEPTIN9, MYL9, UNC45A, CFH, AHCY, HEXA, RPS11, SIPA1, RALY, RRAGA, HSPH1, CORO7, EIF3C, CRYAB, COL4A1, PPL, RPL7A, TPM3, GADD45GIP1, VARS1, PSMD14, NDUFS1, DDOST, DBNL, HSPD1, RPL6, GSDMB, ITGAL, LRP1, CRKL, RBM3, NDUFA10, GAPDH, PFKL, RPS19, CAPZA2, FN1, JUP, ATP6V0D1, WDR13, CHP1, COL6A1, PSMA5, DNM1L, MYO1B, EIF3I, TXNDC5, CD14, SFXN1, GRHPR, VPS35, ALDH9A1, NIPSNAP2, FAU, H2AC18, RPSA, TYMP, LGALS3BP, TUBB2B, DLST, SLIRP, SYNM, RPS14, DCLK1, SH3GLB2, APEX1, RNASE3, PRG2, HNRNPH2, PURA, HEXB, CAVIN2, DES, JCHAIN, FASN, SERPINA3, FN3K, CC2D1A, RO60, SLC25A24, PDLIM2, DSP, RPS4X, SDHA, NPEPPS, MVD, NDUFS2, PPP2R2A, CTSD, ACTBL2, TINAGL1, LAMA2, XRCC6, ETF1, CMA1, PSMB2, PFKP, PSMB1, MYO6, HNRNPH3, ITGB1, STAT1, ADAR, GMPPB, PARP1, CCDC124, PSMA3, HNRNPM, CRYL1, PGLYRP1, EXOC5, FCGBP, GCA, PFKM, RPS24, G6PD, LTF, ARPC4, ZG16, GNB2, EML2, CTNND1, RPS25, KCTD12, P3H1, PSMA1, PSMD1, APOBEC3C, LDHA, MRPL4, PRPSAP1, ITGA7, ITIH2, RIC8A, PALM2AKAP2, BAG2, REG4, SUMF2, PTPRC, ARHGAP4, IPO7, PPA1, FARSB, STAT3, CDH13, RPLP0, XPO1, GPD1L, AOC3, TGM1, CFB, FMOD, SAMHD1, OGDH, CALML5, C4BPA, ACSL1, CLU, PTGIS, MPO, SACM1L, SND1, SUN2, HLA-A, COX6B1, HAAO, SNRPG, CRK, CAP2, UBA1, PYGB, GAK, APOA1, BSG, GNB1, NEDD4L, ITGAV, HNRNPK, SH3BGRL, TPP2, SNX17, ACTR3, SERPINB3, PCK2, AGRN, ANXA4, EMC10, NAP1L1, CTSZ, RARS1, CAPZB, NSFL1C, PIP4K2C, UBA3, DNPEP, UROD, MAGOHB, TPM4, LGALS3, PLIN1, SARNP, TPM2, PCBP2, SLC25A6, STING1, DNAJC13, FLNC, DHX38, TCP1, APOE, GGCT, ITGA3, CORO1B, ANXA7, SOD3, TUBB3, MTDH, SPTAN1, AGTRAP, DSG1, PTPN11, GPLD1, MPST, RPS8, TUBB4A, HPX, TNXB, PRPH, FARSA, PAXX, PRKAR2B, COLGALT1, GCN1, HK3, HNRNPR, LAMB1, TUFM, ORM2, SMC1A, PCYOX1, ATP5PO, CFI, SERPINB6, PSMB3, FHL1, SH3BGRL3, L1CAM, ASPN, ARHGAP17, RPL19, PITHD1, UQCRC2, NES, TAP1, ANXA6, GART, EIF2B3, UGGT1, DPP4, ERAP1, PLIN4, OGN, BLVRA, H3-3A, ARPC3, ARL6IP5, SRRT, NEGR1, RBP4, GSTP1, MYADM, KPNB1, VTN, VCP, IPO5, PSMA2, RBM10, LGALS4, AP2A1, HSPA1A, RPS15A, ACLY, ATP6V1D, AHSA1, COPG1, PSME1, MOGS, TF, PRKAR2A, FLII, CDH1, SH3BP1, RPS3A, AMBP, NCLN, HP, GNA11, LAMB2, EIF3A, RETN, ITIH1, XPNPEP1, ASAH1, PSMB8, COL6A3, HK1, SLC25A11, EPPK1, ELOB, EHD2, TOLLIP, DCTN1, SCAMP3, EPHX1, DDX6, IMMT, AGA, COL12A1, GC, NT5C, MYH10, TRA2A, PDLIM1, LYZ, TKFC, HLA-B, THRAP3, HSD17B4, SFPQ, HSP90AB1, HNRNPUL1, PSMC5, GNAQ, PLXNB2, KRAS, EIF3B, EXOSC4, C7, PXDN, MDH2, SPTBN1, CYFIP1, IARS2, ITIH4, MLEC, PSMD2, STK4, PSMC6, RAB2A, TMEM43, CA1, IGL, SERPINF1, TPR, APOB, ALDH7A1, GNAI1, GOT1, HTRA2, RBMX, CARS1, PPM1A, CEACAM6, CFD, EEF1D, JPH2, GSS, SAFB, NAGLU, HBB, AZU1, GPS1, CLIC1, MAPRE1, TFRC, SERPINB1, TUBB4B, FBN2, FBN1, FERMT2, GPAA1, RPL13, NAE1, COMT, COPS7A, TRA2B, PDLIM5, GET3, SEC23A, CCT4, WDR1, A2M, PFN1, PRPF8, PSMD3, OLFM4, M6PR, FOLR2, CDC42EP4, SF3B2, CPNE3, SLMAP, MYEF2, PIP, LGALS7, IQGAP1, ZC3HAV1, MIF, SRSF7, GPX1, TST, HSPA12B, ALDH2, OPLAH, SERPINB9, DDX3X, MRC2, PSME2, UBXN1, AK2, TRIOBP, NUDT16, HNRNPA0, DSC1, ACP1, LMNB2, TXNRD1, DHX9, GBE1, SRSF2, KRT18, LTBP2, RPS26, ITGB2, EHD1, DEFA3, TBL1XR1, PLD3, PPP1R12C, PSMD6, ACADVL, GSR, NUMA1, PRKCA, ACTN4, CLCA1, POR, SART3, PPP1R12A, SUPT5H, DCD, MGST3, PHB1, S100A8, PRDX1, LASP1, SNX18, SMARCC2, MTCH2, ANXA2, PPP2CA, SEC22B, ACTN1, ALDH1A1, TGFBI, DDAH2, APMAP, RBM14, ANXA5, GOT2, KPNA6, PSMD11, PDHB, CTSC, LGALS1, NDUFA9, CCT7, WASHC5, PDLIM7, STRAP, ICAM3, DCPS, UBQLN2, CYB5B, C8B, PSPC1, DHX15, GPC1, TP53BP1, RRBP1, SPAG9, SRSF10, TMEM109, CTNNA1, PPP1R18, SUSD2, APPL1, EPS8L3, C1R, C1S, SCFD1, LSM8, CKMT1A, GOLGA3, RAB14, MT-CO2, FKBP4, BUB3, PHGDH, MYLK, EIF3M, TXN, SERPINB12, ADSL, WARS1, SERPINC1, RAB5C, APOL1, G3BP1, WASF2, DAD1, TUBB6, TPI1, UBE2V2, PDXDC1, FBLN2, LAP3, KLC4, TNS1, SERPINA5, MYG1, CSNK2A2, DDX5, H2AC6, SEPTIN7, MYL12B, STIP1, CCS, LRG1, CLTC, AARS1, EIF6, PRDX6, COL18A1, DCXR, PDE4D, DDB1, RNASE2, RPS23, HSPA5, SMU1, PCOLCE, PRDX5, FMR1, GTF2I, ATP5F1B, ATP5F1A, HSP90B1, PSMB5, HDLBP, YARS1, PDCD6IP, CCAR2, SSR4, EPX, SERPINF2, RAB10, DDRGK1, ATP2B4, FCN3, PIN1, ALDH16A1, RPL22, ENO2, PAK1, SPTB, ITLN1, EIF4H, ATP1A1, ELAVL1, SNRPB, PRTN3, THUMPD1, SNRNP200, YWHAB, LRBA, LCP1, UBQLN1, TIPRL, PGAM1, CAVIN1, ME2, NEK9, AMDHD2, ERP44, TPP1, RPL23, EPB41L2, CLASP2, TXNDC17, RUVBL2, ARFIP1, CD44, SPR, ESD, CD55, CPE, C8A, STOM, NIPSNAP3A, EIF4G1, OLFML3, PKM, SNX2, CKB, FTL, VAMP2, STX12, CSNK2A1, PRDX2, MYO1D, UMPS, RHOG, EMC1, SEC31A, HADH, PSMA6, PRAF2, CNN1, LTBP4, ACADS, CORO1C, LMNA, ITGA5, ACO2, COL6A2, RPS15, HBD, ECM1, MATN2, PLG, ATG7, HUWE1, SLC2A1, DMD, DYNLRB1, CLTA, PDCD4, NAPRT, CPNE1, RAB5A, PLOD3, ECH1, IARS1, INF2, UGDH, LSM1, MVP, GAA, ESYT1, ATP6V0A1, RPS12, TAGLN2, VASP, H6PD, ARG1, FGG, ARMC1, LTA4H, PRKAA1, DPYSL3, TKT, PPP2R1A, PLEC, FUCA1, P4HB, LUC7L3, A1BG, AKR7A3, FSCN1, VASN, EFEMP2, NSDHL, PDGFRB, CES1, PABPN1, PSMF1, GLUD1, LDB3, SERPINA1, HSPB8, C1QB, DFFA, PLCD1, TGM3, PSMC4, RPL7, HSPA8, RNH1, ACY1, KIF13B, QSOX1, GREM2, EFTUD2, TUBA4A, RPL18A, SEC13

Column: pr5c00114_si_002.xlsx-Tabelle1-Gene_names
Genes (1632): SF3B2, CUL4B, RPIA, HSPA9, CTSC, CFD, APEX1, POF1B, CORO1A, RPL3, AZU1, PRDX1, STIP1, CTSD, ITGAL, ITGA6, VPS13C, CNN2, PYGB, PCOLCE, IMPDH2, CSNK2A1, PGK1, GGT5, PPP1R14B, SLC25A13, LONP1, SFXN1, GMPPB, NUDCD3, PHGDH, DYNLRB1, PSMB8, NCLN, C4BPA, AP2A1, PLIN1, PLXNB2, PACSIN3, TGM1, ELANE, RAB2A, SLIRP, TINAGL1, IPO7, EIF3G, PSMB2, STRN3, CUL2, CD248, GUCY1B1, PLOD3, APOA4, TNXB, ATP6V1E1, AEBP1, PFKL, EIF3B, PRNP, IGFALS, VAT1, PNP, MUC13, NES, TGFBI, HNRNPH3, PARK7, MRI1, PLCD1, ACSL1, TXN, CCT8, TP53RK, ITIH2, PLEC, SRSF10, EIF3L, C4B, KIF2A, BOLA2, ERP44, MRC2, CARM1, PTGR1, PPP2R2A, HP, MAGOHB, ALDOC, FTL, CDH1, EPN1, PTX3, TRAP1, FBLN2, GMPS, SLC25A6, NDUFS3, USP10, FKBP1A, MMP8, ANK2, VPS4B, TLN1, SLC25A11, WIPF1, PCBP1, FH, MYO1F, ECM1, MCM7, PBDC1, PGRMC2, DSTN, SORBS2, RBM14, WDR77, INA, GRHPR, RAB14, LRPPRC, WDR13, TBCA, CSRP1, HECTD3, RACK1, RRAGA, DMBT1, COX6B1, CCAR2, ATP5F1A, COTL1, ORM2, NEK9, NDUFV1, GSR, TRNT1, S100A8, ATP5MF, PRPF19, FKBP9, PDHB, SEC24A, GSDMB, GET3, GPAA1, CPA4, DPYD, EML2, YWHAH, DDX19A, NIPSNAP2, FBLN5, EIF3J, FBN1, MRPL19, DUSP3, DCTN2, EIF4A1, SNRPE, LUC7L, UBA1, TLN2, RPL14, MYG1, CTNNBL1, CAVIN1, LGALS1, POGLUT3, ITIH1, MYL9, PKM, SEC13, EIF3K, LYZ, MYO18B, ARAP1, DIP2C, TUBA4A, PSMA3, CEACAM6, ACTB, FOXK1, GNB2, HEXA, NDUFA10, STT3A, YWHAE, ARPC1A, IGBP1, SYNPO2, USP14, EML4, PHB2, XRN2, ATP5F1B, GCA, UBE2G1, AKR7A2, CDH17, S100A11, TUFM, NANS, DCD, SERPINB6, APOB, EIF5A, GNE, PFAS, MFAP5, STRAP, NAGK, PGAM1, MAPRE1, EIF3I, RPS12, RAD50, ALOX5, CTSS, HSPH1, PDGFRB, ACP2, H6PD, EEF1G, GUK1, AMBP, SIGLEC1, HSPB1, SEC24C, COL1A2, PACSIN2, TP53I3, RPS15, FOLR2, TBL1XR1, PDLIM7, TRMT112, TF, PGM3, FGG, SERPINF2, TUBA1A, TXNDC5, AP2A2, PRTN3, ENTPD5, EBP, TOLLIP, MYO18A, PSMD5, UBXN1, PPIB, MCM3, CYB5B, SOD1, COPB1, GSDMA, DNAJB1, POLDIP3, TST, DDRGK1, ASAH1, RCN2, PRMT1, GSTP1, P3H1, CRYAB, PC, MYO6, RPS15A, NAGLU, TUBG1, FGB, PSMC2, ACTN4, MGAT1, TNC, FASN, CNN1, LMNB2, DCTPP1, WASHC5, ADPRS, PRRC1, NCKAP1L, ACADVL, MAP7, RPL23, SERPINA1, EIF3D, VPS28, RBM39, CAP2, CLIC1, TUBB2B, RBM10, ATP2A3, MAOB, H2BC3, SERPINB7, C7, DSG1, RPRD1B, RAB10, RNASE4, IGSF8, SFXN3, SMARCC2, TIA1, AGTRAP, TBC1D10C, LAMTOR4, TPM2, TOMM34, TPSAB1, CALD1, SCAMP2, ANXA11, ACTR1A, CFL1, KPNA6, ATP2B4, SLC12A2, GNAI1, VARS1, GORASP2, STX12, PPIA, NUDT4, NSDHL, RPS3A, COPE, OLFML3, GCN1, HSPA1A, SYNCRIP, DNM2, SRI, JUP, RPS9, PFKP, FERMT3, M6PR, EIF3A, HK3, PALM2AKAP2, KRAS, MYO1B, RPN2, RCN3, HLA-C, SUPT5H, VDAC1, ALDH7A1, SMTN, MPO, AGA, ARCN1, RPL8, EEF2, UBR4, SERPINA4, PFN1, SERPINA10, SUSD2, AK2, CFB, HDLBP, ENTPD1, SRSF9, CST3, CFI, LRRC47, CHP1, MYLK, LEFTY1, EIF6, LTA4H, TYMP, MXRA5, ARHGDIA, ADAMTSL4, CASP14, VASP, VTN, DLST, XTBD1, FARSB, NCF4, SMU1, LUC7L3, RPS3, PEBP1, AHSA1, CSPG4, PTPN11, TSNAX, AHCYL1, GIMAP4, PPP1R12C, HBA1, RPS26, TBXAS1, PRDX5, HLA-F, PRPF8, COPB2, REG4, ACTBL2, CCT5, PDLIM5, ARHGAP1, MUC2, GUSB, RNASE3, COPS4, RAB4A, GRIPAP1, SMC3, SEPHS1, TUBB3, SPON1, OAS3, LIPE, ABI1, LYN, HAT1, H4C1, GGT1, MTDH, DDB1, C8B, SLC25A24, UGP2, SERPINF1, USP5, TMEM43, APOL1, TRIOBP, SMARCA5, RPS19, NPM1, RPL27A, TNS1, MIF, ITGB4, PALM, RPL22, AGR2, UMPS, NUP93, CAVIN2, MYO1D, HYOU1, PGM5, RNASE2, DNM1L, PRKAR2A, FLII, DDX39A, EIF4A3, SNX12, ACSL5, NIPSNAP3A, PSMD1, EIF2B4, RO60, FCN3, RPL31, SAMHD1, APOA1, HNRNPK, CLASP2, COL15A1, DHX15, CTNNA1, CLC, TOM1, STT3B, TCEA1, RNH1, SELENBP1, MFAP2, KCTD12, GRK2, FNTA, SRP14, CYRIB, RPS20, SFPQ, COL6A2, PURA, CALML5, FLNA, MYH10, ETF1, GDI1, HSD17B8, LAS1L, LGALS7, AGRN, CKMT1A, PHB1, AKAP12, LTBP2, NEFL, DDAH2, S100A6, HNRNPF, ZFP42, LDB3, RABIF, RAB5B, ARMC1, POLR2A, PRELP, SAFB, STAB1, HSD17B4, SRRT, NAPRT, SEPTIN9, EIF3F, C8G, WNT2B, PDLIM1, FLNB, GAA, ALDH1L2, COL4A2, FMOD, CSE1L, RAB18, RPS25, APRT, GNB4, JCHAIN, HDHD3, MRPL23, RPL19, AP1B1, MYH9, SPTBN1, APOE, RPS11, CACNA2D1, GIGYF2, POSTN, DNAJC11, PDE4D, RHOA, AHNAK, AHCYL2, GNA11, SNRPG, WDR1, BCAM, ATP1A1, CFHR1, SSR4, EMD, OLFM4, TGM3, RPS21, XPO1, ASPH, PAFAH1B2, PCK2, PDS5A, PABPN1, ELOB, COL6A3, TPD52L2, PROCR, RPL7, NDUFA9, SEPTIN10, PUM1, PIN1, PSMC3, AMPD2, RPS2, CTNND1, NME3, CCDC124, EMC1, NAE1, ACP1, APEH, FSCN1, XRCC6, NUMA1, ORM1, DPYSL2, DPEP1, RPS5, HSPB6, PDIA6, NONO, GSS, RHOG, ATP6V1D, TGFB1I1, RBMX, SND1, ITGB1, EDF1, HCLS1, PGM2, CD163L1, DPP3, DAD1, PLOD1, NUDT14, PRDX6, ARG1, PCBD1, NIT1, CLTA, RAB5C, CCT4, SRRM2, DNAJC13, UBA3, POR, POLR1C, SERPINB9, ANXA5, RUVBL1, HNRNPUL1, PLRG1, TPP2, OXCT1, GC, EXOC2, PYGM, MMP9, INPP4A, NIPSNAP1, SLMAP, LPA, ITLN1, FBP1, GFPT1, TPBG, PAFAH1B3, BLMH, TIMP1, SRSF3, LRG1, CDC42EP4, PFDN6, GDI2, TRA2A, LSM8, RPL7A, PSMB3, HNRNPL, WASF2, PYGL, PTK7, CFAP20, OGN, TKT, ACADS, SEC23B, ITGAM, IDH2, GBE1, ITGA3, DYNC1I2, LAMB1, SARNP, PRDX2, MYL12B, A2M, DSG2, ENO1, ACOT7, PRPH, CCT2, C3, ZG16, DCTN1, FKBP4, HK1, ACAT2, MRPL4, EIF2B3, EPRS1, F2, OLFML1, HAAO, H3C1, KRT6B, RPS6, NAMPT, LCN1, C9, GPD1L, TBC1D4, HSPG2, EHD4, TRIM47, SF3A3, PTBP1, GSTT1, TPT1, INF2, MSN, TM9SF2, MAPK1, UTRN, APPL1, CDKN2AIP, ZC3HAV1, CD44, ICAM3, MAOA, SNX4, GFUS, PYCARD, GAK, NSFL1C, C1QB, FERMT2, PDXDC1, HSPA4, AHCY, DNPH1, CSTA, EDC4, ANK1, TCP1, LSM1, CLCA1, CBR1, LSM3, EIF3M, RPSA, PPA1, COL14A1, RPS8, DERA, C1S, EFEMP1, MGST3, GOLGA3, COL1A1, ZC3H18, HSPA8, VAMP2, PPM1A, HADH, PRAF2, CS, PPP1CB, SORBS1, XRCC5, CARS1, RPL4, KANK2, ALOX12B, CYFIP1, GNAO1, TTR, PPP2R5D, DRG1, SEPTIN7, ARHGEF1, HADHB, DDX5, TRMT61A, EPS8L2, L1CAM, LRCH4, IMMT, PTGFRN, TTLL12, PDIA3, LMF2, MEMO1, MCM4, MDH2, NIT2, PTGIS, HNRNPA1, GYG1, SON, FLNC, SCARB2, SSB, RARS1, GPHN, ATP2A2, FUBP1, TXNDC17, KARS1, SVIL, ARL6IP5, PAXX, HTRA2, IDH3A, UNC13D, PA2G4, ADAM10, APMAP, VCAN, SNX17, ARPC3, LAMA2, DFFA, NID2, WASHC4, THEMIS, EIF3C, YKT6, PHPT1, CMA1, TWF2, FN1, LBP, GTF2I, PABPC1, MAP4, SCRN2, RIC8A, CASP1, NSUN2, TUBA1C, STOML2, CCT6A, EEF1A1, FHL1, HNRNPH1, CSTF2, STING1, UQCRFS1, PSMD2, ENO2, SPAG9, GNAI3, EMILIN1, CEACAM5, CNOT12, RPL12, HNRNPM, BCKDHA, ARSA, CSDE1, THEM6, PYCR2, ITGA2B, FBL, ARF3, NTPCR, EFEMP2, CCT7, MRC1, SUN2, CC2D1A, STAT6, GRB2, LTF, GOLGB1, RASAL3, HSP90AA1, ITGA7, TUBB4B, RPL35A, CTNNB1, PPP3CA, IGF2R, ATG4B, CHD4, RAP1GDS1, PIP4K2C, RPS14, BGN, EPS8L3, PSMA6, HTATSF1, RPL36, PIP, NPM3, DTYMK, U2AF1, TFG, ABI3, ITGB2, QNG1, MATR3, VASN, CAD, PSPC1, SPTLC1, CKB, PKN1, KIF13B, TPM3, NT5E, C5, ARHGAP45, MFGE8, EEA1, RTN4, CTSG, TCERG1, YWHAB, PDCD4, TARS1, EPB41L2, SEL1L, ADD1, COL6A1, AARS1, LUM, ATP6V1A, PRDX4, ANXA6, VAMP3, RAN, SF3B3, METAP1, EPX, PSMC6, PLIN4, VPS35, ASPN, RPLP0, ANXA7, RPL9, DES, IMPA1, LDHA, PCYOX1, APCS, CSNK2A2, H3-3A, SH3BP1, CORO7, CORO1B, LSP1, IQGAP2, ATP5ME, PDCD6IP, CEACAM1, ABHD14B, SEPTIN11, BST1, APOA2, ECPAS, CD5L, ERAP1, SMARCD2, MYO1G, DPT, UBQLN2, EPB41L3, TM9SF4, ACLY, DHX38, NIBAN2, APOBR, RPN1, DDX6, DPP7, LRP1, PRPF6, XPNPEP1, LGALS3BP, LAMA4, MCM2, GREM2, KIF5B, RPL13A, HLA-A, RPS23, MFAP4, DDX17, LAMTOR1, MLEC, LUC7L2, DCPS, VWA1, PCBP2, PPP2CA, UQCRC2, HNRNPU, ESYT1, ARHGAP17, CD2AP, PPP1R18, APBB1IP, HARS1, NUCB1, FMR1, SNRPD3, PCCB, PRPSAP1, AIMP2, SDHB, THBS4, SNRPD1, KPNB1, S100A7, NSF, SNRPB, NADK2, PGLYRP2, LMNB1, LAMA5, IDH3B, SNTB2, MTA2, MYO1A, PARP10, MCAM, CPT1A, FARSA, PSMF1, PSMC5, SIPA1, DPP4, PSMC4, IQGAP1, BSG, ABCF2, PSME2, FUCA1, CNPY2, CLU, STK4, CAPZA1, VPS26C, ARPC2, SUCLG2, RBM3, HPRT1, ACTN1, ALDH4A1, SRSF7, ARHGAP4, OGDH, G3BP1, RETN, TPI1, LRBA, CTSZ, ETHE1, CAT, CA1, VIL1, KCMF1, SERPINC1, SOD3, ALYREF, UFL1, DCLK1, NEDD4L, SNRNP200, DARS1, EXOSC5, PSMB5, MDH1, ERLIN1, C2, UBQLN1, TTC9C, LTBP4, RPE, SSRP1, HSPA2, HSP90B1, NUDT16, YWHAZ, C1R, IPO5, DYNC1H1, ECI1, FCGR1A, MT-CO2, TP53BP1, KRT18, TPR, CTPS1, HRG, MAP1B, MACROH2A1, RAP1B, GLG1, ADSL, UGGT1, PRKCA, SBSPON, RPL15, FN3K, HSPA4L, ATAD3A, MRE11, VTI1B, PRKAA1, VPS26A, BAG6, DCN, DDX46, CTBP1, COMT, HLA-DRB1, MATN2, EHD1, MPST, PIGR, SERPINB1, PTPRC, BTD, PSMC1, A1BG, LIMS1, PRPF4, MTHFD1, BMP2K, MVD, UNC45A, CPNE3, YWHAG, PEF1, ALDH1B1, PCYT1A, AHSG, GMDS, EMC10, ADSS2, KNG1, RAVER1, CDSN, TAGLN, PLIN3, MAN2B1, EIF4G1, PDCD5, SEC61A1, SPTB, S100A9, ARFGAP2, NFKB1, TGM2, PPP1R12A, PSMB4, DSP, CD14, VIM, CPSF6, ATG7, LMNA, FBLN1, PSMA1, MYH14, P3H3, ANXA3, PDLIM2, CCDC9, ADAR, AGT, ADPGK, PLD3, CAPZA2, CDH13, PGLYRP1, IPO9, RPL30, SNRNP40, YARS1, PMPCB, PPM1F, KLC4, MYEF2, SEC22B, ANXA4, TRA2B, HNRNPR, PODN, RALY, TMEM109, SERPINB3, ALDH9A1, RAB6A, MECP2, STAT3, STX7, PML, GLUL, OSGEP, IL16, GSN, LIMA1, FGA, ACO2, RUVBL2, PPP1R8, LIMS2, SIRT5, BZW2, PPP1R7, THY1, KLKB1, GREM1, C4A, EPPK1, MVP, SART3, RAB1B, MYH11, DNPEP, MZB1, SUMF2, LGALS4, PRKAR1A, CAPG, NDUFS8, NAP1L1, ATP6V1H, GNAI2, PSMA5, THRAP3, PPL, NDUFS2, MRPS23, GOT2, ITIH4, RPL21, SRSF1, SAA4, TRIP6, AZGP1, CSTB, PROS1, FBN2, CUTA, PRKDC, SNX2, QSOX1, COPS3, P4HB, FAU, ANXA1, SERPIND1, MAGOH, LGALS3, HNRNPC, FTO, SACM1L, RCC2, PRG2, ALDH2, RAB5A, GPC1, ALDH1A1, LAMB2, TUBB6, CAPZB, CORO1C, ALAD, TXNRD1, COL18A1, GNAQ, CD163, RPS16, SNX3, PARVA, SCAMP3, PBXIP1, ELAVL1, C1QC, UGDH, LAMP1, POP7, VCP, SDCBP, ARPC4, LAD1, ALDH16A1, SH3BGRL3, RPS28, CAPN2, KDM1A, ACACA, AK1, TUBB, CRKL, MYO1C, EFTUD2, CAPN1, SMC1A, PSMD11, MAT2A, HBD, C8A, ANXA2, TKFC, MYOF, RPL18, MYADM, CD276, ALDOA, PPP6R2, PSMD3, UBQLN4, RPL10, SDHA, EIF2S3, SRM, SH3GLB2, ACTR3, ARFGAP3, ATP5PO, ADD3, PSMB10, NCBP1, BAG2, HS1BP3, HNRNPH2, GAPDH, PXDN, RPS10, EIF3E, GADD45GIP1, PREP, SRSF2, CKAP4, FAH, PRKAR2B, COLGALT1, PDE12, TRIM28, PSMB9, HBB, CPNE1, PRG3, BUB3, MICAL1, ME2, GPS1, ERH, UROD, CAND1, VCL, RNPEP, ARHGEF2, AOC3, ACTA2, PDIA4, RFTN1, FDXR, ACOT1, IGL, DEFA3, SH3GLB1, GTF2F1, DPYSL3, NAA15, GPX1, GSDMD, PFKM, BCAS1, SPTA1, PRKCSH, COPG1, EIPR1, DDX3X, RRBP1, MRPL15, IARS1, WARS1, RPL6, SCFD1, HSPD1, RPL23A, RPL5, NPEPPS, ACTR2, ITGA5, HSPA5, RPL13, NDUFS1, CYC1, VPS18, COPA, COL5A1, GPX3, ECH1, ITGAV, RALA, USO1, PDXK, CPM, AKR1C1, TBC1D17, SPTAN1, TPP1, AKR7A3, GGCT, SEC23A, SERPINB12, TAGLN2, COL4A1, PKP2, PNPLA6, LPXN, PLG, PIP4K2A, GALK1, POGLUT1, RAB7A, HPX, JPH2, MOGS, AP2M1, SLC4A1, TMED9, LEMD2, PSMA2, RBP4, PDCD6, PARP4, PALLD, NID1, RNF213, HLA-B, SERPINH1, MACF1, HINT1, MYL6, DBNL, CYBB, SLC2A1, RPL11, TPM4, IRGQ, RTCB, MOCS3, RPL10A, THUMPD1, PAK1, F12, CAPNS1, ESYT2, ATP6V1B2, PARP1, MAPK3, RDH14, DEFA4, GPI, GLUD1, ERAP2, RAB27A, NDUFB4, COPS7A, FAM120A, HSPB8, LARS1, EXOC5, PDLIM3, PSMA7, RPL24, PDLIM4, IARS2, RPS24, CLTC, STRN4, AHNAK2, BAX, RPS7, EZR, CRK, EFHD2, COL12A1, SERPINA3, PSME1, CTSB, ATP6V0D1, CES1, LMOD1, PSMD14, DMD, TSLIG3A, MTA3, DDX1, DDOST, NARS1, EXOSC4, PRPS2, TIPRL, PMVK, HSD17B10, KHSRP, RPL18A, CNDP2, CLEC3B, CAP1, CFH, PITHD1, SH3BGRL, NAPA, LAP3, PRDX3, SYNM, STOM, FCGBP, NUDT3, VWA5A, YWHAQ, LASP1, PEPD, HSP90AB1, TUBB2A, SPR, NHERF1, ME1, GALE, H2AC18, UBE2V2, MTCH2, DCXR, PUF60, EHD2, HNRNPA0, GNB1, VPS13A, ARFIP1, DSC1, HNRNPUL2, SAA1, MRGPRF, UBA7, NDUFA13, LAMC1, CP, MUC4, ALDH1A3, ACY1, H2AC6, BCAT1, GOT1, AKR1A1, PGD, GANAB, LLGL2, SNX18, ILK, CYB5R3, GSTM3, GPLD1, CHMP2A, PRPF40A, MCCC2, FLOT1, UQCRC1, BLVRA, PSMB1, EEF1D, CANX, ILKAP, PSMD6, CEACAM8, EIF4A2, TPPP3, NT5C, G6PD, ATP6V0A1, CCT3, HSPA12B, HADHA, FABP5, RRAS, ASPRV1, PGRMC1, TFRC, GNA13, PPP2R1A, VWF, SHMT2, LCP1, SREK1, CRYL1, HNRNPA2B1, ARPC1B, S100P, TUBB4A, RPS18, SEC31A, LSAMP, EIF4H, ILF2, PDHA1, F13A1, HSPE1, RPS27A, HUWE1, ATIC, OPLAH, MCM6, EML1, LPP, DDX39B, RPS4X, DHX9, OGFR, ACTG1, SERPINA5, SLC25A12, GART, ANKFY1, TOR1AIP1, ESD, PDE5A, AMDHD2, APOH, RTCA, ACO1, NEGR1, RABL6, EPHX1, TAP1, APOBEC3C, IDH1, CD55, HEXB, PGLS, SLC25A5, MMP2, HNRNPA3, STAT1
